Source: Rummagene, which extracts columns of genes from supplementary tables. Genes are given as human symbols even where the study used another organism, and not in the table's order.

Genes (17): ARX, CDKL5, DCX, DNM1, FGF13, FLNA, GABRA1, GABRB3, KCNQ2, KCNQ3, PCDH19, SCN1A, SCN1B, SCN2A, SCN8A, SEMA5B, SPTAN1
Column: v1.xml-Table_3-Genes

Paper: PMC6015538
